Paper: PMC7521275
Source: Rummagene, which extracts columns of genes from supplementary tables. Genes are given as human symbols even where the study used another organism, and not in the table's order.

Column: JCMM-24-10493-s005.docx-0-Supplement_Table_1_Primers_Used_to_Amplify_the_C16orf62_GOLGA4_BLCAP_ST6GAL1_C1GALT1_and_GAPDH_Genes
Caption: Real‐Time PCR System. And the primer pairs of validated genes were listed in Table **S1**  Table S1‐S3  Click here for additional data file
Genes (5): VPS35L, C1GALT1, GOLGA4, ST6GAL1, GAPDH

Column: JCMM-24-10493-s005.docx-1-Supplement_Table_2_The_top_10_genes_correlated_with_IgAN_and_Gd-IgA1_levels_with_R2_0_28
Caption: Real‐Time PCR System. And the primer pairs of validated genes were listed in Table **S1**  Table S1‐S3  Click here for additional data file
Genes (10): SLU7, BLCAP, ST6GAL1, GLUL, OR2T10, VPS35L, ATF3, GOLGA4, RPS7, SNU13
